Source: Rummagene, which extracts columns of genes from supplementary tables. Genes are given as human symbols even where the study used another organism, and not in the table's order.

Genes (10): ISG15 OAS1 HLA-A IFI6 IFIT3 CXCL10 STAT1 TRIM25 RIGI GBP1
Column: BMRI2021-9991726.nxml--Gene
Caption: of the top two subclusters identified for DM as potential biomarkers are shown in **Table 3**  Hub genes of the top two subclusters identified for dermatomyositis (DM)CXCL10DDX58GBP1IFIT3ISG15IFI6OAS1STAT1TRIM25HLA-A

Paper: PMC8464434
